Paper: PMC5342366
Source: Rummagene, which extracts columns of genes from supplementary tables. Genes are given as human symbols even where the study used another organism, and not in the table's order.

Column: oncotarget-07-54583-s002.xlsx-Tumor_B-Supplementary_Table_1_Single_nucleotide_variations_SNVs_in_tumor_B
Caption: tumor D 391 and tumor K 385 SNVs, in total identifying 1014 unique changes (**Supplementary Table 1**)
Genes (325): ABHD16B ABHD17A ABL2 ACO2 ACSF2 ACSL5 ACSS3 ACVR1C ADAM12 ADARB1 ADGRV1 ADSS1 ADSS2 AFAP1L2 AGAP3 AKAP6 ALPP ANGPT4 ANKRD30BL ANTXRL AP2M1 AQP7 ARHGEF12 ARHGEF5 ASB9 ASPSCR1 ATAD3C ATP11C ATP2B4 ATXN7 BEST3 BMF BMP8A C1orf226 C3orf52 C8B C9orf40 CA7 CAMSAP1 CAND1 CAPS2 CC2D1B CCDC30 CCNF CCNL2 CD69 CDKN1B CENPC CFAP251 CIMIP6 CLEC18C COG1 COL11A2 COL1A2 COL2A1 COL4A5 COPS7B COQ8A CPEB3 CRACR2A CRAT CRB2 CSDE1 CSMD1 CSNK2B CTAGE15 CXADR CYP46A1 CYTIP DAGLA DCTN4 DDX11 DDX25 DENR DGKZ DGLUCY DHX33 DLG5 DNAAF1 DNAH10 DNAH14 DOCK7 DYNC1H1 ECSCR EDEM1 EEF2KMT EFCAB12 EPHB3 ERO1A F9 FAHD1 FAM120C FAM131C FAM47C FBXO33 FCGBP FCGR2B FCGR3A FKBP1A FKBP3 FLG2 FN3KRP FOXN3 FOXO3 FOXQ1 FRG1 GAK GET4 GFI1 GFPT2 GOLGA6B GOLGA6L10 GPD1 GPN3 GPR12 GPRASP1 GRHL2 GRSF1 GTF3C5 GYPE HCFC1R1 HECTD4 HEPH HERC6 HLA-A HPS5 HSP90AB1 IGSF3 IL24 IL2RB INPP5A IQGAP1 ISOC2 ITPR3 JAG2 KANK1 KCNAB3 KCNK10 KCP KDM4B KHNYN KIF21B KIR2DL3 KIR3DL1 KRT23 KRT6B KRT77 KRTAP10-11 KRTAP24-1 LAD1 LHX8 LILRB1 LILRB2 LIMCH1 LOXHD1 LPAR4 LRRC27 LTA4H MARF1 MAT2B MATN2 MB MBOAT7 MCTS1 MDM2 MED13L MED24 MGAM MICAL2 MTHFD1 MUC12 MUC16 MUC5B MYCL MYO1E MYO3A NAP1L1 NARF NBEA NBPF1 NBPF10 NBPF14 NBPF9 NDUFA9 NEK2 NEMP2 NFASC NFE2L2 NHEJ1 NID1 NIN NIPBL NLE1 NLGN4X NOMO3 NOS3 NR4A3 NUP107 NUP214 OR11A1 PADI6 PAXBP1 PBX1 PCMTD1 PCNT PCNX2 PCYT1B PDCD6 PDPR PDS5A PDZD4 PGAP6 PIH1D1 PIK3C2B PIKFYVE PILRB PIP4P1 PLAA PLB1 PLCB2 PMEPA1 PNPLA5 PNPLA6 PPFIA2 PPFIA3 PRAG1 PRH2 PRR12 PTGER3 PTPRK PYGB RAB37 RAB5C RABEPK RAG1 RARA RASA4 RASGRF2 RBM26 RBMS1 RBP1 REEP5 REPIN1 RFPL3 RFPL4A RGS3 RHOBTB3 RHPN2 RRAS2 RUFY2 SACK1H SAMD4B SDHA SDK1 SEC16A SEMA3D SEMA7A SENP1 SERINC3 SERPINA5 SFN SFRP1 SHANK3 SLC19A1 SLC23A3 SLC48A1 SLC49A4 SLC6A15 SLC6A19 SLC8A3 SMPD4 SNX10 SORCS2 SRGAP2 SRPK2 STAG1 SUN1 SVIL SVOPL TACC1 TBK1 TBL2 TCF23 TGM5 THAP7 TLL2 TMEM170B TMEM220 TMEM94 TMPRSS11F TMPRSS15 TPP2 TRDN TRIO TRMT10B TSGA10 TSN TSPAN8 TTLL9 TTN TYW1B U2SURP UBE2O UBR4 UNC45A USH2A USP31 VCX3A VIM VPS8 XBP1 YARS1 YPEL1 ZBED8 ZDHHC11 ZDHHC22 ZFP30 ZFP41 ZMYND8 ZNF280C ZNF320 ZNF440 ZNF705A ZNF79 ZP3

Column: oncotarget-07-54583-s002.xlsx-Tumor_D-Supplementary_Table_1_Single_nucleotide_variations_SNVs_in_tumor_D
Caption: tumor D 391 and tumor K 385 SNVs, in total identifying 1014 unique changes (**Supplementary Table 1**)
Genes (302): A2ML1 AARS2 ABI1 ACBD5 ACSL1 ACTMAP ADGRE3 ADGRG4 ADGRG6 ADSS1 AHNAK2 ALDH1A2 AMOTL1 ANKRD30B ANKRD30BL ANKRD36 ANO5 ANXA7 AP2B1 AQP7 ARHGEF10L ARHGEF35 ARL13A ARVCF ASB9 ASPSCR1 ATP11C ATP9B ATR ATXN2 AVPR1B BLTP3A BOLL BST1 C6orf136 C8orf74 CACNA1A CACNA2D3 CACNA2D4 CALCR CAND1 CAST CCDC146 CCDC38 CEP112 CFAP251 CFTR CHIC1 CHTF18 CIB2 CLGN CLIP2 CLUL1 COG1 COG3 COL2A1 COL6A1 COPA CPM CSN1S1 CST2 CUL3 CYP2B6 CYTIP DCX DDX11 DDX24 DDX51 DEFA3 DGKD DLG5 DNAAF1 DOCK7 DPYD DRD5 DZIP3 EDEM1 ELMO1 EPHB6 ERBIN ERCC6L2 FABP2 FAM131C FANCC FAP FAXDC2 FHIP2A FHL5 FKBP3 FLG FOXO3 FRG1 FRG2C FUT6 FUT9 GAGE10 GEMIN5 GGT1 GORASP1 GPD1 GPKOW GPRASP1 GPRC5C GREB1L GTF3C5 GUCY2C GYPE HDX HEATR1 HECTD4 HERPUD1 HGF HHLA2 HLA-DRB1 HLA-DRB5 IGSF1 IRAG2 IRF5 ITPRIPL2 KBTBD3 KCNK10 KCNS1 KDM5A KIF1C KIF26B KIF4A KIF9 KIR3DL1 KMT2C KRT6B KRT73 KRT80 KRTAP5-10 LAMA3 LDB3 LETM1 LHX8 LILRB2 LMTK2 LOXL3 LRP1B LRRC27 LTA4H LYSMD1 MAP2 MAPK14 MCTS1 MDM2 MEFV METTL2A MGAM MGAT4B MMS22L MOB3B MPDZ MST1 MTG2 MTOR MUC12 MYH7 MYLK MYO5A MYO5B MYRIP NBPF1 NBPF10 NBPF14 NBPF9 NDRG4 NDST4 NDUFA9 NEBL NEK10 NEMP2 NFIA NHEJ1 NHERF4 NLRC3 NLRP2 NOD1 NOMO3 NPC1 NPEPPS NPY1R NPY2R NR4A2 NSMCE4A NSMF NUP107 NUP214 NUTM2A OR2D3 OR2T8 OR8B2 ORC2 OXCT2 PAK3 PARP11 PATJ PAXBP1 PCDH15 PCMTD1 PDSS2 PGR PHKB PIH1D1 PIKFYVE PKHD1L1 PLB1 PLXNA1 POLK POMT1 POTEC POTEG PPFIA2 PPM1B PPP1R15B PRAMEF2 PSMD9 PTK2B PYGB RAB37 RAG1 RAI1 RBM6 RBMX REPS2 RFPL4A RFX8 RGMA RGS4 RPGR RPL27A RRN3 RRP7A RXRG SAP18 SBF1 SCN9A SDHA SEC14L4 SENP1 SHOC2 SIGLEC16 SLC35C1 SLC48A1 SLC49A4 SLC9C2 SLTM SPAG5 SPIRE1 SRGAP2 ST3GAL5 STK39 STX18 SUGP1 SULT1E1 SVIL TAF1 TAF4B TAF5 TAS2R8 TBX20 TBX5 TCN2 TENM2 TFCP2L1 THAP5 TINAG TMEM128 TMEM164 TPP2 TRAF1 TRIM28 TRMT2A TSN TSPAN8 TYW1B UBA3 UBXN7 UGGT2 UNC45B USH2A VCX3A VPS13D VPS18 VPS35L VPS8 VWA5B1 WEE1 WHAMM XKR5 ZBTB38 ZC3H4 ZDHHC22 ZNF100 ZNF236 ZNF285 ZNF493 ZNF705A ZNF780A ZP3

Column: oncotarget-07-54583-s002.xlsx-Tumor_K-Supplementary_Table_1_Single_nucleotide_variations_SNVs_in_tumor_K
Caption: tumor D 391 and tumor K 385 SNVs, in total identifying 1014 unique changes (**Supplementary Table 1**)
Genes (317): ABCC6 ACSL3 ACSS3 ADAM28 ADGRV1 ADSS1 ALDH18A1 ANKFY1 ANKRD17 ANKRD30A ANKRD30BL ANTXRL ANXA13 AP3B2 APOBR AQP7 ARHGEF12 ARHGEF26 ARHGEF28 ARHGEF37 ARID3C ASB9 ASPSCR1 ATG2A ATRNL1 B2M BACH2 BBIP1 BCAS1 BCL6 BDKRB2 BEST3 BIVM BPIFB6 BRPF3 C12orf71 C15orf62 C17orf58 C6orf136 CAB39L CACNA1G CAND1 CBL CCDC88C CD84 CDH12 CDK19 CDR2L CELA3B CELF2 CEP350 CFAP251 CFTR CHP2 CLASP2 CLEC18B CLUL1 CMC1 CNOT12 COG1 COL2A1 COL4A5 COPS7B CPAMD8 CRISP3 CRTC3 CTDSP2 CXADR CYBRD1 CYTIP DAZL DDR1 DDX11 DENND1A DGAT2L6 DGLUCY DNAAF1 DNAH14 DNAH9 DOCK7 DPP10 DRD5 DTX2 EDEM1 EIF1AX EIF2B5 EIF3E ERCC3 ERI3 FAHD1 FAM131C FAM234A FAM47C FAM53A FANCD2 FBXO40 FCGBP FGD6 FKBP3 FMN1 FMR1NB FOXO3 FOXP2 FPR1 FRG1 FRG2 FSTL1 FZD4 GALNT2 GET1 GFPT2 GGT1 GHITM GOLGA6C GON4L GPD1 GTF3C5 HDGFL3 HECTD4 HLA-DRA IDH3G IFNLR1 IFT80 IL1RAPL2 IL1RN IL31RA IPO11 IQGAP1 ITGB2 IVNS1ABP JAK1 KATNIP KBTBD12 KCNK10 KCNQ1 KDM3B KIF5C KIF9 KIR3DL1 KLF3 KMT2C KRIT1 KRT6B KRT77 KRTAP10-11 LBP LDB3 LEMD3 LHX8 LILRB2 LMO7 LPCAT1 LRRC27 LTA4H MAN2A1 MAPK1 MAPT MARF1 MBNL1 MCTS1 MDM2 MED13 MED24 MEDAG MERTK MGAM MMRN2 MRAS MTOR MTX3 MUC12 MYH3 MYO1E MYOG NBEAL1 NBEAL2 NBPF1 NBPF14 NBPF9 NCOA7 NDUFA9 NEK2 NEMP2 NEU4 NFKBIZ NHEJ1 NID1 NIFK NIPBL NLK NOL10 NPSR1 NR4A3 NSMAF NUMBL NUP107 OLFML1 OR8B2 P2RY13 PAXBP1 PBX1 PCDH19 PCGF5 PCMTD1 PGBD2 PHTF1 PI4KA PIH1D1 PIKFYVE PILRA PIWIL2 PKP1 PLCB3 PLEC PLEKHG3 PMM2 POTEM PPFIA2 PRAMEF2 PRDX2 PTPRB PYGB PYHIN1 RAB37 RAC2 RASA4 RBM38 RBM4 RFESD RGS11 RIC8B ROBO2 RSRC1 RTL1 RUFY2 SAP30 SAR1A SCN7A SEC16A SEMA3G SENP1 SH2D5 SIGLEC5 SLC1A3 SLC25A17 SLC35E2B SLC45A3 SLC48A1 SLC6A14 SLC6A17 SLC6A19 SLC8B1 SLFN11 SNAPIN SPTBN2 SRGAP2 SS18L2 ST18 STARD3 STPG1 STT3A SUGCT SUN1 SVEP1 SVIL SYT6 TDRD10 TEPSIN THRAP3 TIAM1 TLN2 TMC7 TMEM106B TNFAIP6 TNFRSF14 TNS1 TPM4 TPP2 TRDN TRMT10B TRPC3 TRPM3 TSN TSPAN19 TSPAN8 TTC7A TYW1B UBE3A UFSP1 UGT1A6 ULBP2 USH2A VCX3B VLDLR VPS8 VWA5B2 VWA8 WDR17 WDR36 WDR49 WSCD2 XIRP2 XKR7 YEATS4 ZBED4 ZBTB4 ZC3H4 ZDHHC11 ZFYVE16 ZMAT2 ZNF136 ZNF280C ZNF705A ZNF780A ZNF799 ZNG1B ZP3

Column: oncotarget-07-54583-s002.xlsx-Common_mutations_in_B_D_and_K-Supplementary_Table_1_Common_mutations_in_tumor_B_D_and_K
Caption: tumor D 391 and tumor K 385 SNVs, in total identifying 1014 unique changes (**Supplementary Table 1**)
Genes (52): ADSS1 ANKRD30BL AQP7 ASB9 ASPSCR1 CAND1 CFAP251 COG1 COL2A1 CYTIP DDX11 DNAAF1 DOCK7 EDEM1 FAM131C FKBP3 GPD1 GTF3C5 HECTD4 KCNK10 KRT6B LHX8 LILRB2 LRRC27 LTA4H MCTS1 MDM2 MGAM MUC12 NBPF1 NDUFA9 NEMP2 NHEJ1 NUP107 PAXBP1 PIH1D1 PIKFYVE PPFIA2 PYGB RAB37 SENP1 SLC48A1 SRGAP2 SVIL TPP2 TSN TSPAN8 TYW1B USH2A VPS8 ZNF705A ZP3

Column: oncotarget-07-54583-s004.xlsx-Amplified_Expression-Supplementary_Table_4_DNA_copy_number_and_gene_expression_between_tumor_B_NRH-LS1_and_iMSC_3; oncotarget-07-54583-s004.xlsx-Amplified_Expression-Unnamed_1
Caption: gene when compared to an undifferentiated immortalized mesenchymal progenitor cell line (iMSC#3, [17, 18]) (**Supplementary Table 4**)
Genes (210): ACADL ACSL3 ACSS3 AGAP2 ALX1 AMDHD1 ANKS1B AP1S3 APAF1 AQP2 AQP5 ARHGEF25 ASB8 ATG101 ATP23 ATP2B1 AVIL AXIN2 B4GALNT1 BARD1 BEST3 C1QL4 CAND1 CAVIN2 CBX5 CCDC184 CCDC38 CCT2 CDK17 CDK4 CEP112 CEP290 CERS5 CFAP54 CHPT1 CNOT2 COL2A1 COPZ1 COX14 CPM CPS1 CPSF6 CTDSP2 CUL3 CYP27B1 DBX2 DDX5 DHH DNAJC22 DOCK10 DTX3 DUSP6 EEF1AKMT3 ELK3 ENDOU EPHA4 ERBB4 FAM124B FARSB FGD6 FRS2 GALNT4 GLS GNA13 GNS GPD1 GRIP1 HAL HDAC7 HMGA2 HNRNPA1 HOXC4 HOXC5 IRAK3 IRS1 KANSL1L KCNC2 KCNE4 KCNMB4 KIF21A KITLG KMT2D KRT1 KRT2 KRT3 KRT4 KRT5 KRT6A KRT6B KRT6C KRT7 KRT71 KRT72 KRT73 KRT74 KRT75 KRT76 KRT77 KRT78 KRT79 KRT8 KRT80 KRT81 KRT82 KRT83 KRT84 KRT85 KRT86 LANCL1 LEMD3 LGR5 LIMA1 LLPH LMBR1L LRIG3 LRP1B LRRC10 LRRC37A3 LRRIQ1 LTA4H LYZ MAP2 MARCHF9 MDM2 METTL1 MGAT4C MOGAT1 MRPL44 MSRB3 MYBPC1 MYL1 MYO1B NAB1 NABP1 NAV3 NEDD1 NELL2 NEMP2 NFE2 NR4A1 NTN4 NTS NUP107 NYAP2 OR10A7 OR10AD1 OR6C1 OR6C3 OR6C6 OR6C74 OR6C75 OS9 PAX3 PFKM PIP4K2C POC1B PPFIA2 PPM1H PTPRB PTPRR RAB3IP RAP1B RAPGEF3 RASSF9 RGS9 RHBDD1 RHEBL1 RLIG1 RPAP3 RPE RXYLT1 SCG2 SENP1 SERPINE2 SGPP2 SLC16A7 SLC35E3 SLC48A1 SLC61A1 SLC6A15 SMARCD1 SMUG1 SMURF2 SNRPF SPATS2 SRGAP1 STAT1 STAT4 SYT1 TAFA2 TMBIM4 TMEFF2 TMEM106C TMEM117 TMTC2 TMTC3 TRHDE TROAP TSFM TSPAN19 TSPAN31 TSPAN8 UNC80 VDR VEZT VWC2L WDFY1 WIF1 YEATS4 ZC3H11D

Column: oncotarget-07-54583-s004.xlsx-Deleted_Expression-Supplementary_Table_4_DNA_copy_number_and_gene_expression_between_tumor_B_NRH-LS1_and_iMSC_3
Caption: gene when compared to an undifferentiated immortalized mesenchymal progenitor cell line (iMSC#3, [17, 18]) (**Supplementary Table 4**)
Genes (37): BCHE C9orf72 CAAP1 CDKN2A CDKN2B DIP2C DMRTA1 FOCAD FREM1 GOLIM4 HACD4 IFNA1 IFNA13 IFNE IFNK IFT74 KLHL9 LRRC19 LURAP1L MECOM MOB3B MPDZ MTAP NFIB NLGN1 PDCD10 PLAA PTPRD SERPINI1 SERPINI2 SLITRK3 SPTSSB TBL1XR1 TEK TYRP1 WDR49 ZMYND11

Column: oncotarget-07-54583-s004.xlsx-Deleted_Expression-Unnamed_1
Caption: gene when compared to an undifferentiated immortalized mesenchymal progenitor cell line (iMSC#3, [17, 18]) (**Supplementary Table 4**)
Genes (38): BCHE C9orf72 CAAP1 CDKN2A CDKN2B DIP2C DMRTA1 FOCAD FREM1 GOLIM4 HACD4 IFNA1 IFNA13 IFNE IFNK IFT74 KLHL9 LOC124900286 LRRC19 LURAP1L MECOM MOB3B MPDZ MTAP NFIB NLGN1 PDCD10 PLAA PTPRD SERPINI1 SERPINI2 SLITRK3 SPTSSB TBL1XR1 TEK TYRP1 WDR49 ZMYND11
